Gene lists read by software from the paper's tables and supplementary files (Rummagene). Names were converted to human gene symbols, whatever the organism studied; row order is not kept.

Genes (813): OGFR, RRP15, CCDC6, COG4, DHX57, RFFL, FNBP4, SRRM2, EXOC1, DNPH1, H1-10, XRCC1, PLEC, SPEN, DMTN, NAA10, CAVIN2, OSBP, ANP32B, TCOF1, SETX, RAD9A, NIPBL, MAP4, DDX51, LSM11, SETD2, ESRRA, RAD23A, PKP4, SLC7A6OS, EIF3K, CTDP1, LRBA, RSRC1, CCAR2, DSTN, NUP214, DHX16, EIF4G1, RPS2, XPR1, SRPK2, UBE2O, PML, IGF2BP3, PTDSS1, CAVIN1, PSIP1, THOC2, ZCCHC8, NDRG2, SMARCAD1, GAPVD1, CHD1, YTHDC1, CLASP1, UTP3, PCGF6, MPHOSPH10, TRIM56, EIF1AD, HEPH, PARN, NUP133, PWP2, SMIM1, NMT1, SF3B2, GTF3C1, CEP350, C2CD2L, SLC26A6, FKBP15, NSD2, FANCD2, UPF3B, WTAP, BCL7C, HSP90B1, CNOT3, LEMD3, CDK12, HNRNPD, BAIAP2L1, MAP3K7, EIF5B, PSEN1, TMX1, CENPF, RBM39, LMNB1, BZW1, AATF, SERBP1, DNAJC2, GSE1, SUV39H2, API5, HNRNPA3, JUND, KPNA2, ZC3H15, TJP2, PRPF3, PTPA, CEP43, RBM5, LMBRD1, OTUD7B, NAA15, EIF4EBP2, EIF4EBP1, MIDEAS, DTD1, H2AX, IWS1, MKI67, WDR43, MMACHC, PRCC, ATRX, BRD2, ZC3H18, NUP98, SNIP1, USP20, STMN1, DUT, ZBTB21, LBR, DNTTIP2, TRAFD1, CWF19L2, RSL1D1, GPATCH1, ERCC5, CIC, NSMCE3, SUPT6H, PPIG, ACLY, ESF1, SRCAP, HSP90AA1, STK26, CTU2, NAB2, TRIM28, RANBP3, OSBPL8, UBXN7, SCAF1, MIER1, MLLT1, MCRS1, TIMELESS, RBM34, TOP2B, MIA2, THRAP3, DDX42, PSMG1, TCEA1, CCNY, PTGDR2, RTN4, BMI1, PDS5B, TRIM33, NRBP1, PRKAA1, MCM3, ERCC6, DPF2, DDA1, ZZZ3, ATF7, VPS50, LARP1, RAB11FIP1, PPAN, GTF2F1, WWP2, EZH2, EPB41L2, HNRNPU, ACBD5, NUDC, YWHAQ, MSH6, POM121C, NUMA1, SENP3, HTT, LARP1B, PRR12, JMJD1C, POLR2A, DDX21, FIP1L1, PURB, ABCF1, ATN1, CERS2, G3BP1, IGF2R, TTF1, ZNF106, MFF, RRAGB, CPSF2, CHAMP1, PPA2, PRKAR2B, DDHD1, SMAP2, DDX20, BMP2K, NBAS, GOLGA4, STT3B, NACA, PRPF40A, PWP1, AHCTF1, EIF4B, LIG3, RBBP6, CCNL1, WIZ, PPP1R11, GFPT1, RBM8A, AGFG1, EEF2, MORC2, MRPS16, ABL1, DDX23, MRE11, SALL2, EDC4, PHF10, SGTA, NSRP1, ESYT2, CLNS1A, SSB, KIF1C, RALBP1, CLASP2, CLIP1, CENPA, OSTF1, CTPS1, FAM133B, MAK16, EFTUD2, RBM12B, YBX3, DDX3X, SRPK1, RETREG3, XPC, SUDS3, SUZ12, THUMPD1, CASC3, UIMC1, WAPL, RACGAP1, MLF2, VCPIP1, USP24, RALGAPA1, MAX, HIVEP1, UTP18, SH3GL1, ZEB2, DHX36, CLUH, SNX11, USP47, XPO6, RIOK3, KRI1, RAD54L2, ACTL6A, TOP2A, DHCR7, CNOT12, SPAG9, AP3B1, UPF1, SPINDOC, MYH10, AFDN, MACROH2A1, ZMYM4, SNX17, HACD3, NOLC1, ARAF, ABRAXAS1, PTPN2, MYBBP1A, UBE2E3, SYMPK, EPS15, PSMD1, PPP1R14A, SRSF10, GTPBP4, FOXL2, INCENP, RFC1, BAG6, DAXX, ADD1, XRCC6, MED1, STUB1, RETREG2, SPTBN1, GATAD2A, GATAD2B, IRF2BPL, PFDN4, PTPN1, PIAS1, EHBP1, CDC26, SP100, H1-2, SUMO1, ELF1, STX12, ZDHHC5, SRSF2, PCM1, CHD8, EIF4H, SMC3, HNRNPK, MPHOSPH8, CDK13, BCLAF1, ZNF768, BRPF1, USP16, DYNC1LI1, RPL22L1, MATR3, HNRNPC, OR4K13, EEF1B2, PIEZO1, ZYX, MAP1S, NSUN2, DNMT1, SMARCC1, GTPBP1, C1orf52, MIS18BP1, LARP4B, SRRM1, AHNAK, POP5, KLC1, ALS2, HTATSF1, RPS6, DTNBP1, FKBP4, SRSF7, SPN, FTH1, GTF3C2, ANKRD17, TUBA1C, EI24, LUC7L, HNRNPL, SIRT1, BOP1, RBM15B, LRRFIP2, REEP4, PELO, AFF1, GPATCH4, ARAP1, EEF1D, SNW1, SRSF9, JPT1, PAXBP1, HMGA1, USP48, PTMA, MYO9B, PNISR, CD2BP2, NOP2, DCP1A, SMARCA5, OSTM1, DNAJC17, SLBP, NASP, KMT2B, PCYT1A, LEMD2, HJURP, HEMGN, DEK, BAG4, SMG5, EPB41, FAM174C, PNN, SMARCA4, MIEF1, PRP4K, ARHGEF2, TBC1D4, SF1, PDIA6, COIL, TXNDC9, SMN1, RRP1B, TRIM44, RBM10, RIOK1, SF3A3, EIF3F, YBX1, SRSF4, NUCLEOLIN, BYSL, CHRAC1, SNRNP70, AAK1, TLE3, ZFPM1, RBM25, HERC1, MYH9, SLTM, INTS13, PCNP, TRA2B, UNC13D, USP39, TMPO, LMNA, GORASP2, UCKL1, RPRD1B, KAT7, PDCD5, UBN1, RPS3, TPD52L2, MFAP1, MYC, NFATC2, HUWE1, RBM33, GYPA, MED12, EIF4A3, SRSF5, ST13, ZC3HAV1, RIC8A, G3BP2, MDC1, MICALL2, HDLBP, NOP56, PCBP2, TRA2A, BRPF3, FXR2, CMTR1, BLOC1S3, RNF113A, SQSTM1, RIOK2, NOB1, PKN1, MAP1A, SFSWAP, GOLPH3, PRPF38B, MDN1, AKAP17A, NUCKS1, DDX24, ZC3H11A, RBMX, CHAF1A, HIRIP3, CFL1, TAF15, ACACA, NPM1, SRP72, CHD4, SAP30BP, H1-4, RPS6KB1, PPP1R15B, NEMF, IKZF1, ZBTB7A, ALKBH5, GTSE1, HERC2, BRWD1, EIF5, HDAC2, CDK7, RCSD1, ARID4B, ZNF609, PPP6R3, SRRT, HLCS, LUC7L2, RAD23B, NMD3, EAPP, MAGI1, FOXK2, PBRM1, KPNA3, FTSJ3, HMGN1, EIF3J, LIG1, TLK1, WDR75, TP53BP1, LRRC47, SRSF8, STARD3NL, NOM1, UBR4, MCM2, PPHLN1, OTUD4, PCF11, TFPT, DPH2, MACO1, STAG2, HP1BP3, CAD, PRRC2A, PGRMC2, RSF1, PRPF31, KMT2A, NCOR2, SAFB, SRSF6, RPTOR, RPRD2, HDGFL2, FAM53C, BAZ1B, PALM3, CWC22, CARHSP1, LYAR, TASOR, SART1, EIF3G, ZC3HC1, PI4K2A, WEE1, BRD4, SLC4A1AP, NUP188, TAF2, HMOX2, WRAP53, PSMA3, SRPRA, ARMC10, ZCRB1, CBX3, PTGES3, CDS2, HSPB1, PPP1R7, HNRNPUL2, MSL3, HNRNPA0, ACIN1, RNPS1, EXOSC9, UTP14A, SLC38A1, DNAJC1, NKTR, NOP58, SMARCC2, RBMX2, DDX55, ADAM11, BUD13, ZNF592, NOL8, APIP, RSRC2, ZNF318, AFF4, PABIR2, TELO2, TNFRSF10A, SIPA1, DDX54, PA2G4, KIF23, RB1, HDAC1, ZC3H13, RERE, VPS4A, ZC3H4, NUFIP2, RRAGC, REPS1, SON, ATXN2L, VPS4B, LRWD1, SLC20A2, FOXK1, ZRANB2, ZNF740, ZMYND8, GPSM3, NBEAL2, CHAF1B, SEC62, PTPN12, CEP170, TK1, CLSPN, SF3A1, STX4, VRK3, DHX9, ASF1A, BRD8, PPIP5K2, GCFC2, CTTN, TNIK, RBM17, NOC2L, MARCKSL1, TBC1D10B, MAP4K4, HSP90AB1, TRIM24, NGDN, RFX7, MAP1B, PGRMC1, PABIR1, RPS6KC1, SRSF1, PELP1, NCAPG, CBX5, GIGYF2, TOR1AIP1, WRNIP1, LMNB2, RPS14, AKAP8L, DNAJC5, GTPBP10, SAMSN1, NIFK, NUP153, NUP205, KIDINS220, POGZ, PHIP, POLR3E, ZNF593, PDAP1, GNL2, GEMIN5, SRSF3, MAP2K2, EEF2K, DBF4, L3MBTL2, NCOA5, SART3, CENPC, CENPU, CTR9, CLINT1, OXSR1, RRP12, EP400, THOC5, ZNF687, HLTF, UBAP2L, EIF3D, MYO18A, TXLNA, TFIP11, PRKD3, RRP8, HNRNPA2B1, PUS1, FLNC, UFD1, USP42, SF3B1, TNRC18, PRPF38A, KDM1A, ARHGAP35, NAF1, STAU2, EIF2S2, DDX41, CHERP, SOS1, SEC61B, SCML2, C9orf78, HNRNPA1, PPP4R3A, ZFC3H1, DOT1L, RIF1, RNF20, POLR3GL, CCDC86, ADD3, IGF2BP1, ADD2, MTDH, VIRMA, SCAF11, RREB1, MEPCE, POM121, RANBP2, ARHGAP21, BCCIP, LARP7, H1-5, RRP9, FNIP1, ATP7A, SSRP1, RABL6, SRSF11, CLK3, ILF3, DKC1, ESS2, PRKAR2A, SNRNP200, GPATCH8, AHDC1, CANX, SCAF8, DDX47, NSD1, AKT1S1, KDM2A, ARID3A, LEO1, TPX2, HDGF, IVNS1ABP, BCOR, BMS1, BZW2, EPRS1, RBM15, CTPS2, SEC63, PDCL, XRN2, DIDO1, ADNP, DUS3L, CIRSR, PHF14, NIBAN2, KAT5, PHRF1, SUPT16H, TSLIG2
Column: pr3c00773_si_003.xlsx-K562_Phospho_PCA_loadings-Gene_names

Paper: PMC11301668
